Source: Rummagene, which extracts columns of genes from supplementary tables. Genes are given as human symbols even where the study used another organism, and not in the table's order.

Genes (1436): A2M, ABAT, ABCA10, ABCA2, ABCA6, ABCA8, ABCA9, ABCB1, ABCC9, ABCG2, ABLIM1, ABTB3, ACER2, ACOT11, ACSBG1, ACSS1, ACSS3, ACTA2, ACTB, ACTN1, ADAMTS1, ADAMTS12, ADAMTS17, ADARB2, ADCY2, ADCY3, ADCY8, ADGRA3, ADGRB3, ADGRD1, ADGRE5, ADGRF5, ADGRG1, ADGRL3, ADGRL4, ADGRV1, ADIPOR2, ADIRF, ADM, ADORA3, ADRA1A, ADRB2, AFDN, AGBL4, AGRN, AGT, AGTPBP1, AHCYL1, AHCYL2, AK5, AKAP12, AKAP6, AKNA, AKR1C2, ALCAM, ALDH1A1, ALDH1A2, ALDH1L1, ALK, AMER2, AMOTL2, ANGPT1, ANGPT2, ANGPTL4, ANK2, ANK3, ANKFN1, ANKRD30BL, ANKRD44, ANKS1A, ANKS1B, ANLN, ANO2, ANO4, ANP32E, ANTXR2, ANXA1, ANXA2, ANXA3, ANXA5, AOAH, AP3S1, APBB1IP, APC, APLP1, APOD, APOE, AQP4, ARAP2, ARFGEF3, ARG2, ARHGAP10, ARHGAP11A, ARHGAP15, ARHGAP21, ARHGAP25, ARHGAP31, ARHGAP42, ARHGAP6, ARHGEF26, ARHGEF4, ARL6IP1, ARPP21, ASCL1, ASF1B, ASIC2, ASNS, ASPA, ASPH, ASTN1, ASTN2, ATF3, ATG4C, ATM, ATP10A, ATP10B, ATP13A4, ATP1A2, ATP1B1, ATP1B2, ATP1B3, ATP7B, ATP8A1, ATP8A2, ATRNL1, AURKA, AURKB, AXL, BACE2, BCAN, BCAS1, BCL11B, BCL2, BEX1, BHLHE40, BHLHE41, BICC1, BIN1, BLCAP, BLTP1, BMPR1B, BNIP3, BNIP3L, BRINP1, BRINP3, BSG, BTBD9, BTG1, BTG2, BTNL9, BUB1, BUB1B, C10orf90, C11orf96, C12orf76, C1QTNF1, C1R, C1S, C1orf21, C3, C7, CA10, CA9, CABLES1, CACHD1, CACNA1A, CACNA1B, CACNA1C, CACNA1D, CACNA1E, CACNB2, CACNG2, CACNG3, CACNG4, CADM1, CADM2, CADPS, CALD1, CALN1, CAMK2G, CAMK4, CARD11, CARMIL1, CARNS1, CBLB, CCDC102B, CCDC85A, CCDC88A, CCDC88C, CCL4, CCNA2, CCNB1, CCNB2, CCND3, CCNE2, CCNY, CCP110, CCSER1, CD200, CD22, CD226, CD24, CD247, CD34, CD44, CD53, CD6, CD74, CD93, CD96, CDC20, CDC25B, CDC42SE2, CDC45, CDCA3, CDCA5, CDCA8, CDH10, CDH11, CDH12, CDH13, CDH18, CDH19, CDH20, CDH4, CDH6, CDH8, CDH9, CDHR3, CDK14, CDK18, CDK19, CDKN1A, CDYL2, CELF2, CELF4, CEMIP, CEMIP2, CENPF, CENPK, CENPM, CENPP, CENPU, CEP170, CERCAM, CERS6, CGNL1, CHD7, CHI3L1, CHL1, CHRM3, CHST11, CHST9, CHSY1, CIB1, CIITA, CKAP2, CKAP2L, CKS1B, CLASP2, CLDN5, CLDND1, CLEC2D, CLIC1, CLIC4, CLMN, CLMP, CLU, CMTM8, CNDP1, CNOT6L, CNP, CNTN1, CNTN2, CNTN3, CNTN4, CNTN5, CNTNAP2, CNTNAP4, CNTNAP5, COBL, COL11A1, COL12A1, COL15A1, COL18A1, COL1A2, COL21A1, COL4A1, COL4A2, COL4A3, COL4A4, COL4A5, COL5A3, COL6A3, COL9A1, COLEC12, COLGALT2, COXFA4L2, CPED1, CPM, CPNE8, CRABP1, CRACD, CRB1, CREB5, CREM, CRIM1, CRISPLD2, CRYBG1, CSMD1, CSMD2, CSMD3, CSRNP3, CST3, CTDSPL, CTNNA2, CTNNA3, CTNND2, CTSB, CXCR4, CYBB, CYFIP2, CYP1B1, CYRIA, CYRIB, CYSLTR2, CYTH1, CYTH3, CYTIP, CYYR1, DAAM1, DAB1, DACH1, DAPK1, DBI, DBN1, DCC, DCLK1, DCLK2, DCN, DCX, DDAH1, DDAH2, DDIT3, DENND2A, DGKB, DGKG, DGKI, DIAPH1, DIP2B, DIP2C, DIPK2B, DISC1, DLC1, DLG1, DLG2, DLGAP1, DLGAP2, DLL1, DLL3, DLX5, DMD, DNAH11, DNAH7, DNAJB9, DNAJC6, DNER, DNM1, DNM3, DOCK10, DOCK11, DOCK2, DOCK3, DOCK5, DOCK7, DOCK8, DOCK9, DOK3, DOK6, DPP10, DPP6, DPYD, DPYSL3, DPYSL5, DRC11, DSCAM, DSCAML1, DSE, DSTN, DTHD1, DTNA, DUT, DYNC1I1, EBF1, ECT2, EDIL3, EDNRA, EDNRB, EFEMP1, EGFL7, EGLN3, ELAVL2, ELAVL4, ELMO1, ELOVL7, EMB, EMCN, EML4, EMP1, EMP3, ENO2, ENOX1, ENPEP, ENPP2, ENTREP1, ENTREP2, EPAS1, EPB41, EPB41L2, EPB41L3, EPHA4, EPHA5, EPHA6, EPHB1, EPN2, EPS8, ERBB4, ERBIN, ERC2, ERG, ERN1, ERO1A, ESRRG, ESYT2, ETS1, ETV1, EYA2, F3, FA2H, FABP5, FABP7, FAM107B, FAM124A, FAM20A, FAT3, FBLN1, FBN1, FEN1, FERMT1, FGD3, FGF12, FGF13, FGF14, FGFR2, FGFR3, FGR, FHL2, FHL5, FIBIN, FILIP1, FLI1, FLNA, FLRT2, FLT1, FLVCR2, FMN2, FMNL2, FMO2, FN1, FNBP1L, FNDC3B, FOLH1, FOSL2, FOXM1, FOXP2, FPR3, FRMD3, FRMD4A, FRMD4B, FRMD5, FRMD6, FRMPD4, FRY, FRYL, FSTL5, FTL, FUT8, FUT9, FXYD5, FXYD6, FYB1, FYN, GAB1, GAB2, GABBR2, GABRA2, GABRB1, GABRB2, GABRB3, GABRG3, GALNT13, GALNT17, GALNT18, GALNTL6, GATM, GBE1, GDF15, GFAP, GFPT2, GHR, GINS2, GJA1, GJC1, GLCCI1, GLDN, GLI3, GLIS3, GMNN, GNA14, GNAI1, GNAO1, GNG2, GNG3, GNLY, GOLT1B, GPC3, GPC5, GPCPD1, GPM6A, GPM6B, GPR132, GPR17, GPR37, GPR37L1, GPR65, GPR75-ASB3, GPR85, GPRC5B, GPRIN3, GPSM2, GRAMD2B, GRAP2, GRB10, GRIA1, GRIA2, GRIA3, GRIA4, GRID1, GRID2, GRIK1, GRIK2, GRIN1, GRIN2A, GRIN2B, GRIP1, GRK5, GRM1, GRM3, GRM5, GRM7, GRM8, GSG1L, GSN, GUCY1A2, H2AZ1, H4C3, HCN1, HECW1, HECW2, HEPN1, HERPUD1, HES4, HES6, HEY1, HHIP, HIF3A, HILPDA, HIP1, HLA-B, HLA-DMB, HLA-DQA1, HLA-DRB5, HLA-E, HMCN1, HMGB3, HOPX, HPSE2, HS3ST5, HS6ST3, HSPA5, HSPA9, HSPB1, IFI16, IFITM2, IFITM3, IGF1R, IGFBP3, IGFBP4, IGFBP7, IGFBPL1, IGSF11, IKZF1, IKZF3, IL10, IL1RAP, IL1RAPL1, IL1RN, IL7R, INPP4A, INPP4B, INPP5D, INSIG2, INSR, IPCEF1, IQCJ-SCHIP1, IQGAP1, IQGAP2, IRAG1, IRAK3, ISM1, ISYNA1, ITGA1, ITGA4, ITGA6, ITGA8, ITGAL, ITGB4, ITIH5, ITK, ITPKB, JAG1, JAK2, JCAD, JPT1, KALRN, KAT2B, KAZN, KCNAB1, KCNAB2, KCNB2, KCNC2, KCND2, KCNE4, KCNH7, KCNH8, KCNIP1, KCNIP4, KCNJ3, KCNJ6, KCNK2, KCNMA1, KCNMB4, KCNN3, KCNQ3, KCNQ5, KCNT2, KCTD16, KHDRBS2, KHDRBS3, KIAA1217, KIAA1549, KIF11, KIF13A, KIF13B, KIF20A, KIF26B, KIF2C, KIF4A, KIF5A, KIF5C, KIF6, KIFC1, KIRREL1, KIRREL3, KLF2, KLHL29, KLHL32, KLHL4, KLRC4-KLRK1, KLRD1, KLRF1, KNSTRN, KPNA2, KSR2, KYNU, LAMA2, LAMA4, LAMB1, LAMC1, LAMC3, LAMP2, LANCL1, LBH, LCK, LCP1, LCP2, LDHA, LEF1, LGALS1, LGALS3, LGI1, LGR5, LHFPL3, LIMA1, LIN7A, LINGO2, LIPA, LITAF, LMBR1, LMF1, LMNTD1, LMO3, LMOD1, LMTK1, LPAR1, LPGAT1, LPL, LPP, LRFN5, LRIG1, LRP1B, LRP2, LRRC4C, LRRC7, LRRN1, LRRTM3, LRRTM4, LSAMP, LTBP1, LTBP2, LUZP2, LYZ, LZTS1, MACROD2, MAGI2, MAL, MAMDC2, MAN2A1, MAOB, MAP1B, MAP2, MAP3K5, MAP4K4, MAP4K5, MAP7, MAPK10, MAPK4, MAPT, MARCKSL1, MBNL1, MBP, MCAM, MCM2, MCM3, MCM4, MCM7, MCTP2, MDFIC, MDGA2, MECOM, MED12L, MEF2A, MEGF10, MEGF11, MEIS2, MELK, MEST, METRNL, MFGE8, MFSD2A, MGAT4C, MGP, MGST1, MLC1, MLLT11, MMD2, MMP16, MOBP, MOG, MPPED2, MS4A6A, MS4A7, MSI2, MSRB3, MT1E, MT1X, MT2A, MT3, MTSS2, MTUS2, MVB12B, MXD1, MXD3, MYBL1, MYH11, MYL9, MYO10, MYO16, MYO1B, MYO1D, MYO1F, MYOCD, MYRF, MYRIP, MYT1, MYT1L, MZT1, NALCN, NALF1, NAMPT, NAV2, NAV3, NBEA, NCALD, NCAM1, NCAM2, NCAPD2, NCKAP5, NDRG1, NDRG2, NDRG4, NEBL, NECAB1, NEDD9, NEGR1, NELL1, NELL2, NEO1, NETO1, NEU4, NFASC, NFATC2, NFIB, NFIL3, NFIX, NHS, NHSL1, NIBAN1, NID1, NINJ2, NKAIN2, NKAIN3, NKAIN4, NKD1, NKG7, NLGN1, NLGN3, NLGN4X, NLGN4Y, NMNAT2, NNMT, NOL4, NOSTRIN, NOTCH3, NOTCH4, NOVA1, NPAS3, NPC2, NPIPB5, NPL, NPPA, NR2F1, NR2F2, NR3C2, NRCAM, NREP, NRG1, NRG3, NRN1, NRXN1, NRXN3, NSG1, NSG2, NTM, NTN4, NTNG1, NTRK2, NTRK3, NXN, NXPH1, OIP5, OLFM3, OLIG1, OMG, OPCML, OPHN1, OSBP2, OTUD7A, OXR1, P2RX7, P2RY12, P2RY14, P2RY8, P4HA1, PACC1, PAG1, PAK3, PALLD, PALM2AKAP2, PAM, PAMR1, PARD3, PARP8, PARVB, PCBP3, PCBP4, PCDH11X, PCDH15, PCDH7, PCDH9, PCDHGC3, PCED1B, PCLAF, PCLO, PCNA, PCNX1, PCNX2, PCSK2, PCSK6, PDE10A, PDE1A, PDE1C, PDE3A, PDE3B, PDE4B, PDE4DIP, PDE5A, PDE7A, PDE7B, PDGFD, PDGFRB, PDLIM5, PDXK, PDZD2, PDZRN3, PDZRN4, PECAM1, PEX5L, PFKP, PFN2, PGK1, PGRMC1, PHACTR1, PHLDB2, PHLPP1, PHYHIPL, PIAS1, PID1, PIEZO2, PIK3CD, PIK3R5, PIM1, PIP4K2A, PIP5K1B, PITPNC1, PKIA, PKMYT1, PKNOX2, PLAAT1, PLAAT3, PLAC8, PLBD1, PLCB1, PLCE1, PLCL1, PLCL2, PLD1, PLD5, PLEKHG1, PLEKHH1, PLK1, PLLP, PLOD2, PLP1, PLP2, PLPP3, PLPP4, PLPPR1, PLTP, PLXDC1, PLXNA2, PLXNA4, PMP2, PMP22, PODXL, POLR2F, PON2, POU6F2, PPFIBP1, PPM1E, PPM1L, PPP1R15A, PPP2R2B, PPP2R5C, PRCP, PRDM16, PRDX6, PRELP, PRF1, PRICKLE1, PRICKLE2, PRKAG2, PRKCA, PRKCB, PRKCH, PRKCQ, PRKG1, PRKG2, PRRX1, PRUNE2, PSAT1, PSEN1, PSRC1, PTEN, PTGDR, PTH1R, PTN, PTP4A3, PTPN14, PTPN22, PTPN7, PTPRB, PTPRC, PTPRD, PTPRG, PTPRK, PTPRM, PTPRN2, PTPRO, PTPRS, PTPRT, PTPRZ1, PXK, PYHIN1, QDPR, QKI, RAB31, RAB3C, RAB40B, RABGAP1L, RACGAP1, RAD51AP1, RALYL, RAMP1, RANBP3L, RANGAP1, RAP1GAP2, RAPGEF1, RAPGEF2, RAPGEF4, RASA2, RASA3, RASGRP1, RASSF3, RBFOX1, RBFOX2, RBFOX3, RBMS1, RBMS2, RBMS3, RBPMS, RCAN1, RCAN2, REEP4, REPS2, RESF1, RETREG1, RFX2, RFX4, RGL3, RGMA, RGS20, RGS5, RGS6, RGS7, RHOB, RHOH, RHOJ, RIMKLB, RIMS1, RIMS2, RIPOR2, RIPOR3, RIT2, RNASEH2A, RND3, RNF13, RNF144A, RNF144B, RNF150, RNF152, RNF213, RNF220, ROBO1, ROBO2, ROR2, RORA, RORB, RPGR, RPL21, RPS6KA2, RRM1, RRM2, RTKN, RTN4, RUNDC3B, RUNX1, RUNX2, RUNX3, RYR2, RYR3, S100A10, S100A11, S100A16, S100B, SALL1, SAMD3, SAMD4A, SAMHD1, SAMSN1, SCARB1, SCD, SCD5, SCG3, SCML4, SCN1A, SCN3A, SCN9A, SCRG1, SEC14L1, SEMA3E, SEMA4D, SEMA5A, SERINC5, SERPINA3, SERPINE1, SERPINE2, SERPING1, SERPINI2, SERTAD1, SETBP1, SEZ6, SEZ6L, SFXN5, SGCD, SGCZ, SGIP1, SGK1, SGPP2, SH3BGRL, SH3GL3, SH3RF1, SH3RF3, SH3TC2, SHANK2, SHANK3, SHC3, SHD, SHISA6, SHISA9, SHROOM3, SHROOM4, SHTN1, SIDT1, SIGLEC8, SIK3, SIRT2, SKAP1, SLA, SLAIN1, SLAMF6, SLC12A2, SLC12A7, SLC14A1, SLC16A1, SLC16A12, SLC16A7, SLC16A9, SLC19A1, SLC1A1, SLC1A2, SLC1A3, SLC20A2, SLC22A15, SLC22A3, SLC24A2, SLC24A3, SLC25A18, SLC2A1, SLC2A13, SLC2A3, SLC30A10, SLC35F1, SLC35F3, SLC38A1, SLC38A11, SLC39A10, SLC39A14, SLC44A1, SLC44A5, SLC4A10, SLC4A4, SLC5A11, SLC66A3, SLC6A1, SLC6A12, SLC6A13, SLC6A17, SLC6A20, SLC6A6, SLC7A1, SLC7A11, SLC7A5, SLC8A1, SLCO1A2, SLCO2B1, SLCO4A1, SLFN12L, SLIT2, SLIT3, SMAD6, SMAP2, SMC4, SMOC1, SMOC2, SNAP25, SNAP91, SNRK, SNRPN, SNTB1, SNTG1, SOD2, SORBS1, SORBS2, SORCS1, SORCS3, SOX11, SOX4, SOX6, SPAG5, SPARC, SPARCL1, SPINT2, SPOCK1, SPOCK2, SPOCK3, SPON1, SPON2, SPP1, SPRY1, SPTBN4, SQSTM1, SRCIN1, SRPX2, SRRM3, SRRM4, ST18, ST6GAL1, ST6GALNAC3, ST6GALNAC5, ST8SIA1, ST8SIA6, STAT4, STIM1, STK10, STK17A, STK17B, STK32A, STK32B, STK33, STK4, STMN1, STMN2, STMN4, STON2, STXBP5L, SVIL, SYN2, SYN3, SYNDIG1, SYNE1, SYNGR2, SYNJ2, SYNPO2, SYNPR, SYT1, SYT16, SYTL3, TACC3, TAFA1, TAFA2, TAGLN, TAGLN2, TAGLN3, TAL1, TBC1D1, TBC1D4, TBX15, TBX18, TBX2, TC2N, TCF12, TCF4, TCIM, TENM1, TENM2, TENM3, TENM4, TF, TFPI, TFRC, TGFBI, TGFBR3, TGM2, THBD, THBS1, THEMIS, THRB, THSD4, THSD7B, THY1, TIAM1, TIMP1, TIMP3, TK1, TMC8, TMEFF2, TMEM106C, TMEM108, TMEM123, TMEM131L, TMEM132B, TMEM132C, TMEM132D, TMEM144, TMEM163, TMEM165, TMEM178B, TMEM181, TMPO, TMSB10, TMT1B, TMTC2, TNC, TNFAIP8, TNFRSF19, TNFRSF1A, TNFSF13, TNIK, TNK2, TNR, TNRC6A, TNS3, TNXB, TOX, TPD52L1, TPM2, TPPP, TPST1, TRAF3IP3, TRAM1, TREM1, TRERF1, TRHDE, TRIB3, TRIM2, TRIM9, TROAP, TRPC3, TRPC4, TRPM3, TRPS1, TSPAN13, TSPAN7, TTC39C, TTK, TTLL7, TTYH1, TUBA1A, TUBA1C, TUBB2A, TUBB3, TUBB4B, TXK, UCHL1, UFM1, UGT8, UNC5C, UNC5D, UNC79, UNC80, USP53, USP6NL, UST, VAV3, VCAN, VIM, VIT, VOPP1, VRK2, VWC2, VWC2L, VWF, WARS1, WDR49, WWC1, WWTR1, XAF1, XKR4, XPOT, XYLT1, YPEL2, ZBTB7C, ZC3HAV1, ZDHHC11B, ZDHHC14, ZDHHC20, ZEB1, ZEB2, ZFHX3, ZFP36L2, ZFPM2, ZHX3, ZIC1, ZMAT4, ZNF365, ZNF366, ZNF385D, ZNF462, ZNF536, ZNF804A, ZNF804B, ZNF831, ZNF98, ZNRF3, ZWINT
Column: Table2.xlsx-Supplementary_Table_1-Marker

Genes (41): AADAT, ACAT1, BRD3, BRD4, EIF6, ELP3, EP300, FGR, GOT2, GTF3C4, HAT1, HDAC1, HDAC10, HDAC11, HDAC2, HDAC3, HDAC4, HDAC5, HDAC6, HDAC7, HDAC8, HDAC9, KAT14, KAT2B, KAT5, KAT6A, KAT6B, KAT7, KAT8, KYAT3, NCOA3, PAG1, PBRM1, SIRT1, SIRT2, SIRT3, SIRT4, SIRT5, SIRT6, SIRT7, SRC
Column: Table2.xlsx-Supplementary_Table_2-Acetylation

Genes (6): CPT1A, EP300, KAT2A, PAG1, SIRT5, SIRT7
Column: Table2.xlsx-Supplementary_Table_2-Succinylation

Genes (7): EP300, KAT2A, KAT8, PAG1, SIRT1, SIRT2, SIRT3
Column: Table2.xlsx-Supplementary_Table_2-Crotonylation

Genes (5): EP300, HDAC1, HDAC2, PAG1, SIRT3
Column: Table2.xlsx-Supplementary_Table_2-B-hydroxybutyrylation

Genes (26): ABHD17A, ABHD17B, ABHD17C, PPT1, ZDHHC1, ZDHHC11, ZDHHC12, ZDHHC13, ZDHHC14, ZDHHC15, ZDHHC16, ZDHHC17, ZDHHC18, ZDHHC19, ZDHHC2, ZDHHC20, ZDHHC21, ZDHHC22, ZDHHC23, ZDHHC3, ZDHHC4, ZDHHC5, ZDHHC6, ZDHHC7, ZDHHC8, ZDHHC9
Column: Table2.xlsx-Supplementary_Table_2-Palmitoylation

Genes (5): ARF1, ARF6, NMT1, NMT2, SIRT6
Column: Table2.xlsx-Supplementary_Table_2-Myristoylation

Genes (408): AFF4, AKTIP, AMFR, ANAPC11, ANKIB1, AREL1, ARIH1, ARIH2, ARK2C, BARD1, BFAR, BIRC2, BIRC3, BIRC6, BIRC7, BMI1, BRAP, BRCA1, CBL, CBLB, CBLC, CBLL1, CBLL2, CCNB1IP1, CDC34, CGRRF1, CHFR, CNOT4, COP1, CUL9, DCST1, DTX1, DTX2, DTX3, DTX3L, DTX4, DZIP3, E4F1, FANCL, G2E3, HACE1, HECTD1, HECTD2, HECTD3, HECTD4, HECW1, HECW2, HERC1, HERC2, HERC3, HERC4, HERC5, HERC6, HLTF, HUWE1, IHO1, IRF2BP1, IRF2BP2, IRF2BPL, ITCH, KCMF1, KMT2C, KMT2D, LNX1, LNX2, LONRF1, LONRF2, LONRF3, LRSAM1, LTN1, MAEA, MAP3K1, MDM2, MDM4, MECOM, MEX3A, MEX3B, MEX3C, MEX3D, MGRN1, MIB1, MIB2, MID1, MID2, MKRN1, MKRN2, MKRN3, MNAT1, MSL2, MUL1, MYCBP2, MYLIP, NEDD4, NEDD4L, NEURL1, NEURL1B, NEURL3, NFX1, NFXL1, NHLRC1, NOSIP, NSMCE1, OBI1, PCGF1, PCGF2, PCGF3, PCGF5, PCGF6, PDZRN3, PDZRN4, PELI1, PELI2, PELI3, PEX10, PEX12, PEX2, PHF7, PHRF1, PJA1, PJA2, PLAG1, PLAGL1, PML, PPIL2, PRKN, PRPF19, RAD18, RAG1, RAPSN, RBBP6, RBCK1, RBX1, RC3H1, RC3H2, RCHY1, RFFL, RFPL1, RFPL2, RFPL3, RFPL4A, RFPL4AL1, RFPL4B, RFWD3, RING1, RLF, RLIM, RMND5A, RMND5B, RNF10, RNF103, RNF11, RNF111, RNF112, RNF113A, RNF113B, RNF114, RNF115, RNF121, RNF122, RNF123, RNF125, RNF126, RNF128, RNF13, RNF130, RNF133, RNF135, RNF138, RNF139, RNF14, RNF141, RNF144A, RNF144B, RNF145, RNF146, RNF148, RNF149, RNF150, RNF151, RNF152, RNF157, RNF166, RNF167, RNF168, RNF169, RNF17, RNF170, RNF175, RNF180, RNF181, RNF182, RNF183, RNF185, RNF186, RNF187, RNF19A, RNF19B, RNF2, RNF20, RNF207, RNF208, RNF212, RNF212B, RNF213, RNF214, RNF215, RNF216, RNF217, RNF220, RNF222, RNF223, RNF224, RNF225, RNF24, RNF25, RNF26, RNF31, RNF32, RNF34, RNF38, RNF39, RNF4, RNF40, RNF41, RNF43, RNF44, RNF5, RNF6, RNF7, RNF8, RNFT1, RNFT2, RSPRY1, SCAF11, SH3RF1, SH3RF2, SH3RF3, SHPRH, SIAH1, SIAH2, SIAH3, SMURF1, SMURF2, STUB1, SYVN1, TMEM129, TOPORS, TRAF2, TRAF3, TRAF4, TRAF5, TRAF6, TRAF7, TRAIP, TRIM10, TRIM11, TRIM13, TRIM15, TRIM17, TRIM2, TRIM21, TRIM22, TRIM23, TRIM24, TRIM25, TRIM26, TRIM27, TRIM28, TRIM3, TRIM31, TRIM32, TRIM33, TRIM34, TRIM35, TRIM36, TRIM37, TRIM38, TRIM39, TRIM4, TRIM40, TRIM41, TRIM42, TRIM43, TRIM43B, TRIM45, TRIM46, TRIM47, TRIM48, TRIM49, TRIM49B, TRIM49C, TRIM49D1, TRIM5, TRIM50, TRIM51, TRIM52, TRIM54, TRIM55, TRIM56, TRIM58, TRIM59, TRIM6, TRIM60, TRIM61, TRIM62, TRIM63, TRIM64, TRIM64B, TRIM64C, TRIM65, TRIM67, TRIM68, TRIM69, TRIM7, TRIM71, TRIM72, TRIM73, TRIM74, TRIM75, TRIM77, TRIM8, TRIM9, TRIML1, TRIML2, TRIP12, TTC3, UBA1, UBA2, UBA3, UBA5, UBA6, UBA7, UBE2A, UBE2B, UBE2C, UBE2D1, UBE2D2, UBE2D3, UBE2D4, UBE2E1, UBE2E2, UBE2E3, UBE2F, UBE2G1, UBE2G2, UBE2H, UBE2I, UBE2J1, UBE2J2, UBE2K, UBE2L3, UBE2L5, UBE2L6, UBE2M, UBE2N, UBE2NL, UBE2O, UBE2Q1, UBE2Q2, UBE2QL1, UBE2R2, UBE2S, UBE2T, UBE2U, UBE2V1, UBE2V2, UBE2W, UBE2Z, UBE3A, UBE3B, UBE3C, UBE3D, UBE4A, UBE4B, UBOX5, UBR1, UBR2, UBR3, UBR4, UBR5, UBR7, UHRF1, UHRF2, UNK, UNKL, VPS11, VPS18, VPS41, VPS8, WDR59, WDSUB1, WWP1, WWP2, XIAP, ZBTB12, ZFP91, ZFPL1, ZFTRAF1, ZNF280A, ZNF341, ZNF511, ZNF521, ZNF598, ZNRF1, ZNRF2, ZNRF3, ZNRF4, ZXDC
Column: Table2.xlsx-Supplementary_Table_2-Ubiquitination

Genes (16): CBX4, PIAS1, PIAS2, PIAS3, PIAS4, RANBP2, SAE1, SENP1, SENP2, SENP3, SENP5, SENP6, SENP7, UBA2, UBE2I, ZNF451
Column: Table2.xlsx-Supplementary_Table_2-Sumoylation

Genes (21): COPS5, COPS6, CUL1, CUL2, CUL3, CUL4A, CUL4B, CUL5, CUL7, DCUN1D1, DCUN1D2, DCUN1D3, DCUN1D4, DCUN1D5, NAE1, NEDD8, RBX1, SENP8, UBA3, UBE2F, UBE2M
Column: Table2.xlsx-Supplementary_Table_2-Neddylation

Genes (8): HERC5, HERC6, TRIM21, TRIM25, TRIM38, UBA7, UBE2L6, USP18
Column: Table2.xlsx-Supplementary_Table_2-ISGylation

Genes (11): ATG12, ATG16L1, ATG3, ATG5, ATG7, GABARAP, GABARAPL1, GABARAPL2, MAP1LC3A, MAP1LC3B, MAP1LC3C
Column: Table2.xlsx-Supplementary_Table_2-ATG8ylation

Genes (5): UBA5, UFC1, UFL1, UFSP1, UFSP2
Column: Table2.xlsx-Supplementary_Table_2-UFMylation

Genes (50): CARM1, DOT1L, EHMT1, EHMT2, KDM1A, KDM1B, KDM2A, KDM2B, KDM3A, KDM3B, KDM4A, KDM4B, KDM4C, KDM4D, KDM5A, KDM5B, KDM5C, KDM5D, KDM6A, KDM6B, KDM7A, KMT2A, KMT2B, KMT2C, KMT2D, NSD1, NSD2, NSD3, PHF8, PRDM9, PRMT1, PRMT2, PRMT3, PRMT5, PRMT6, PRMT7, PRMT8, PRMT9, SETD1A, SETD1B, SETD2, SETDB1, SETDB2, SETMAR, SMYD2, SMYD3, SMYD4, SMYD5, SUV39H1, SUV39H2
Column: Table2.xlsx-Supplementary_Table_2-Methylation

Genes (53): ALG1, ALG12, ALG2, ALG3, ALG5, ALG6, ALG8, ALG9, B3GNT2, B3GNT3, B3GNT4, B3GNT5, B3GNT6, B3GNT7, B3GNT8, B3GNT9, B4GALT1, B4GALT2, B4GALT3, B4GALT4, B4GALT5, B4GALT6, B4GALT7, DPAGT1, DPM1, DPM2, DPM3, GALNT1, GALNT10, GALNT11, GALNT12, GALNT13, GALNT14, GALNT15, GALNT16, GALNT17, GALNT18, GALNT2, GALNT3, GALNT4, GALNT5, GALNT6, GALNT7, GALNT8, GALNT9, MGAT1, MGAT2, MGAT3, MGAT5, OSTC, PDCD11, STT3A, STT3B
Column: Table2.xlsx-Supplementary_Table_2-Glycosylation

Genes (7): ADH5, CASP3, GAPDH, GSTP1, PDIA3, TXN, TXNRD1
Column: Table2.xlsx-Supplementary_Table_2-S-nitrosylation

Genes (33): ABL1, AKT1, AKT2, AKT3, CAMK2A, CAMK2B, CAMK2D, CAMK2G, DUSP1, DUSP2, DUSP3, EGFR, JAK1, JAK2, JAK3, MAP2K1, MAP2K2, MAPK1, MAPK3, PDGFRB, PPP1CA, PPP1CB, PPP1CC, PPP2CA, PPP2CB, PRKACA, PRKACB, PRKACG, PTPN1, PTPN11, PTPRC, SRC, TYK2
Column: Table2.xlsx-Supplementary_Table_2-Phosphorylation

Genes (126): ABRAXAS2, ADRM1, ATXN3, ATXN3L, ATXN7L3, BABAM1, BABAM2, BAP1, BRCC3, CYLD, EIF3F, ENY2, HIF1A, IKBKG, JOSD1, JOSD2, MAP3K7, MDM2, MINDY1, MINDY2, MYC, MYSM1, NLRP3, OTUB1, OTUB2, OTUD1, OTUD3, OTUD4, OTUD5, OTUD6A, OTUD6B, OTUD7A, OTUD7B, OTULIN, PSMD14, RIPK1, RPS27A, SPATA2, STAMBP, STAMBPL1, TNFAIP3, TP53, TRAF2, TRAF3, TRAF6, UBC, UCHL1, UCHL3, UCHL5, USP1, USP10, USP11, USP12, USP13, USP14, USP15, USP16, USP17L1, USP17L10, USP17L11, USP17L12, USP17L13, USP17L15, USP17L17, USP17L18, USP17L19, USP17L2, USP17L20, USP17L21, USP17L22, USP17L24, USP17L25, USP17L26, USP17L27, USP17L28, USP17L29, USP17L3, USP17L30, USP17L4, USP17L5, USP17L8, USP18, USP19, USP2, USP20, USP21, USP22, USP24, USP25, USP26, USP27X, USP28, USP29, USP3, USP30, USP31, USP32, USP33, USP34, USP35, USP36, USP37, USP38, USP39, USP4, USP40, USP42, USP44, USP45, USP46, USP47, USP48, USP49, USP5, USP51, USP6, USP7, USP8, USP9X, USP9Y, VCPIP1, WDR20, WDR48, YOD1, ZC3H12A, ZRANB1
Column: Table2.xlsx-Supplementary_Table_2-Deubiquitination

Paper: PMC12604987 (part 1 of 4)
